Paper: PMC7819986
Gene lists read by software from the paper's tables and supplementary files (Rummagene). Names were converted to human gene symbols, whatever the organism studied; row order is not kept.

Column: 41392_2020_Article_418.nxml--Molecules
Caption: The full activation of T cells requires the simultaneous coactivation of three signalings: (**1**)  A summary of immune checkpoint moleculesCTLA-4PD-1LAG-3TIGITTIM-3BTLAVISTAB7-H3B7-H4KIRCD160CD73CD96
Genes (9): CD160, VTCN1, CD96, CTLA4, CD276, TIGIT, BTLA, NT5E, VSIR
